Paper: PMC5207796
Gene lists read by software from the paper's tables and supplementary files (Rummagene). Names were converted to human gene symbols, whatever the organism studied; row order is not kept.

Column: mmc1.xlsx-Table_E1-Table_E1_Metadata_for_each_subject
Caption: Tables E1–E4
Genes (10): APP, C12orf57, C2, C3, C4A, C5, C6, C7, C9, PSEN2
